Paper: PMC12391444 (part 2 of 2)
Gene lists read by software from the paper's tables and supplementary files (Rummagene). Names were converted to human gene symbols, whatever the organism studied; row order is not kept.

Column: 41392_2025_2367_MOESM2_ESM.xlsx-Supplementary_Table_3-Supplementary_Table_3_Specific_partner_proteins_of_TACC3_identified_by_LC-MS; 41392_2025_2367_MOESM2_ESM.xlsx-Supplementary_Table_6-Supplementary_Table_6_Shared_genes_of_datasets_mentioned_in_Supplementary_Table_3-5
Genes (150): AKAP8, ALOX12B, ANXA5, ANXA6, AP3B1, AP3D1, APEH, APP, ASAH1, ATG2A, BSN, CAMKK2, CAPN1, CARMIL2, CCAR1, CDK11A, CKB, CPE, CPSF6, CTPS1, CUL4B, DARS1, DBNL, DCTN1, DDX20, DICER1, DLAT, DNM1, DPP3, DYNC1H1, EIF4B, EIF5, ENAH, EP300, ETFB, EWSR1, FAM120A, FIP1L1, FKBP4, G3BP1, GLRB, GPATCH4, GPHN, HDLBP, HECTD1, HLA-B, HM13, HMGN5, HNRNPF, HNRNPM, HPD, HSD17B4, HSPD1, HUWE1, IARS1, IDE, IPO11, IPO5, KIF2A, KLC1, KRT13, KRT23, KRT5, KRT6B, KRT72, KRT78, KRT8, LARP1, LMNB1, LORICRIN, LRRIQ1, MAGED2, MAJIN, MAVS, MIER1, MSH6, MT-ND1, MUC16, MYBBP1A, NACA, NFIA, NHSL3, NME2, NPEPPS, NUCKS1, NUP210, NUTF2, PABPC1, PDIA3, PDS5A, PGM1, PLEKHM1, PPP1R12A, PPP6R3, PRCC, PRPF19, PRSS3, PSAPL1, PSMB6, PSMB7, PSMD4, PTCD3, RAB15, RABL6, RACK1, RANBP1, RANBP3, RAP1B, RNH1, RPL10, RPL14, RPL19, RPL23A, RPL8, RPS27L, RPS4Y1, RPS6, RPS6KA3, RPS9, RRBP1, RUFY1, RUVBL1, SAXO6, SDHA, SDR9C7, SEC16A, SEC23IP, SEC61A1, SEC62, SEPTIN9, SLAIN1, SLAIN2, SLC25A6, SLC7A1, SNX9, SPRR2E, SRP72, SRSF4, STMN1, TACC3, TAF15, TAGLN2, THOP1, TNPO1, UBA6, USP7, WDHD1, YLPM1, ZNF703, ZNF768

Column: 41392_2025_2367_MOESM2_ESM.xlsx-Supplementary_Table_4-Supplementary_Table_4_Currently_known_RNA_binding_proteins_from_RBPsuite_http_www_csbio_sjtu_edu_cn_bioinf_RBPsuite; 41392_2025_2367_MOESM2_ESM.xlsx-Supplementary_Table_6-Unnamed_1
Genes (401): A1CF, ACIN1, ACO1, AKAP1, ALKBH8, ALYREF, ANKHD1, ANKRD17, APTX, ASCC1, BICC1, BOLL, CARHSP1, CCAR1, CELF1, CELF2, CELF3, CELF4, CELF5, CELF6, CHERP, CIRBP, CLASRP, CNOT4, CPEB1, CPEB2, CPEB3, CPEB4, CPSF4, CPSF4L, CPSF6, CPSF7, CSDC2, CSDE1, CSTF2, CSTF2T, DAZ1, DAZ2, DAZ3, DAZ4, DAZAP1, DAZL, DDX43, DDX53, DGKQ, DHX57, DHX8, DKC1, DNAJC17, DND1, DPPA5, DUS3L, EIF2S1, EIF3B, EIF3G, EIF4B, EIF4H, ELAVL1, ELAVL2, ELAVL3, ELAVL4, ENOX1, ENOX2, ESRP1, ESRP2, EWSR1, FMR1, FUBP1, FUBP3, FUS, FXR1, FXR2, G3BP1, G3BP2, GAPDH, GRSF1, GTF3A, HDLBP, HELZ, HNRNPA0, HNRNPA1, HNRNPA1L2, HNRNPA2B1, HNRNPA3, HNRNPAB, HNRNPC, HNRNPCL1, HNRNPD, HNRNPDL, HNRNPF, HNRNPH1, HNRNPH2, HNRNPH3, HNRNPK, HNRNPL, HNRNPLL, HNRNPM, HNRNPR, HTATSF1, IGF2BP1, IGF2BP2, IGF2BP3, IREB2, KHDRBS1, KHDRBS2, KHDRBS3, KHSRP, KIN, KRR1, L3MBTL3, LARP1, LARP1B, LARP4, LARP4B, LARP6, LARP7, LEMD3, LENG9, LGTN, LIN28A, LIN28B, LSM1, LSM10, LSM11, LSM3, LSM4, LSM5, LSM6, LSM7, MARF1, MATR3, MBNL1, MBNL2, MBNL3, MCM3AP, MCTS1, MEX3A, MEX3B, MEX3C, MEX3D, MKRN1, MKRN2, MKRN3, MOV10L1, MSI1, MSI2, MTHFSD, MYEF2, NAA38, NCBP2L, NIFK, NIP7, NOL8, NONO, NOP9, NOVA1, NOVA2, NSUN6, NUCLEOLIN, NUFIP1, NUP42, PABPC1, PABPC1L, PABPC1L2A, PABPC1L2B, PABPC3, PABPC4, PABPC4L, PABPC5, PABPN1, PABPN1L, PAN3, PARN, PARP10, PARP12, PARP14, PCBP1, PCBP2, PCBP3, PCBP4, PDCD11, PNO1, PNPT1, POLDIP3, POLR2G, PPARGC1A, PPARGC1B, PPIE, PPIL4, PPP1R10, PPRC1, PRPF3, PRR3, PSPC1, PTBP1, PTBP2, PTBP3, PUF60, PUM1, PUM2, PUM3, QKI, RALY, RALYL, RAVER1, RAVER2, RBFOX1, RBFOX2, RBM10, RBM11, RBM12, RBM12B, RBM14, RBM15, RBM15B, RBM17, RBM18, RBM19, RBM20, RBM22, RBM23, RBM24, RBM25, RBM26, RBM27, RBM28, RBM3, RBM33, RBM34, RBM38, RBM39, RBM4, RBM41, RBM42, RBM43, RBM44, RBM45, RBM46, RBM47, RBM4B, RBM5, RBM6, RBM7, RBM8A, RBMS1, RBMS2, RBMS3, RBMX, RBMX2, RBMXL1, RBMXL2, RBMXL3, RBMY1A1, RBMY1B, RBMY1D, RBMY1E, RBMY1F, RBMY1J, RBPMS, RBPMS2, RC3H1, RC3H2, RCAN2, RDM1, RNF113A, RNF113B, RNPC3, RNPS1, RO60, RPS3, RRP7A, SAFB, SAFB2, SAMD14, SAMD4A, SAMD4B, SART3, SCAF4, SCAF8, SETD1A, SETD1B, SF1, SF3A1, SF3B4, SFMBT2, SFPQ, SFSWAP, SLBP, SLIRP, SLTM, SNRNP35, SNRNP70, SNRPA, SNRPB, SNRPB2, SNRPC, SNRPD1, SNRPD2, SNRPD3, SNRPE, SNRPF, SNRPG, SNRPN, SPEN, SRBD1, SREK1, SRRM1, SRRM2, SRRT, SRSF1, SRSF10, SRSF11, SRSF12, SRSF2, SRSF3, SRSF4, SRSF5, SRSF6, SRSF7, SRSF8, SRSF9, SSB, SUGP1, SUGP2, SUPT6H, SYNCRIP, SYNJ1, SYNJ2, TAF15, TARDBP, TDRD10, TDRKH, TEP1, THUMPD1, THUMPD2, THUMPD3, TIA1, TIAL1, TIPARP, TLR2, TMEM63A, TNRC6A, TOE1, TRA2A, TRA2B, TRMT1, TRMT1L, TRMT2A, TRMT44, TRNAU1AP, TTC14, TUT1, U2AF1, U2AF1L4, U2AF2, U2SURP, UHMK1, UNK, UNKL, UPF1, UPF3B, YBX1, YBX2, YBX3, YTHDC1, YTHDC2, YTHDF1, YTHDF2, YTHDF3, ZC3H10, ZC3H11A, ZC3H12A, ZC3H12B, ZC3H12C, ZC3H12D, ZC3H13, ZC3H14, ZC3H15, ZC3H18, ZC3H3, ZC3H4, ZC3H6, ZC3H7A, ZC3H7B, ZC3H8, ZC3HAV1, ZC3HAV1L, ZCCHC17, ZCRB1, ZFP36, ZFP36L1, ZFP36L2, ZFR, ZFR2, ZGPAT, ZMAT5, ZNF239, ZNF638, ZNF74, ZRANB2, ZRSR2

Column: 41392_2025_2367_MOESM2_ESM.xlsx-Supplementary_Table_4-Unnamed_1
Genes (398): A1CF, ACIN1, ACO1, AKAP1, ALKBH8, ALYREF, ANKHD1, ANKRD17, APTX, ASCC1, BICC1, BOLL, CARHSP1, CCAR1, CELF1, CELF2, CELF3, CELF4, CELF5, CELF6, CHERP, CIRBP, CLASRP, CNOT4, CPEB1, CPEB2, CPEB3, CPEB4, CPSF4, CPSF4L, CPSF6, CPSF7, CSDC2, CSDE1, CSTF2, CSTF2T, DAZ1, DAZ2, DAZ3, DAZ4, DAZAP1, DAZL, DDX43, DDX53, DGKQ, DHX57, DHX8, DKC1, DNAJC17, DPPA5, DUS3L, EIF2D, EIF2S1, EIF3B, EIF3G, EIF4B, EIF4H, ELAVL1, ELAVL2, ELAVL3, ELAVL4, ENOX1, ENOX2, ESRP1, ESRP2, EWSR1, FMR1, FUBP1, FUBP3, FUS, FXR1, FXR2, G3BP1, G3BP2, GAPDH, GRSF1, GTF3A, HDLBP, HELZ, HNRNPA0, HNRNPA1, HNRNPA1L2, HNRNPA2B1, HNRNPA3, HNRNPAB, HNRNPC, HNRNPCL1, HNRNPD, HNRNPDL, HNRNPF, HNRNPH1, HNRNPH2, HNRNPH3, HNRNPK, HNRNPL, HNRNPLL, HNRNPM, HNRNPR, HTATSF1, IGF2BP1, IGF2BP2, IGF2BP3, IREB2, KHDRBS1, KHDRBS2, KHDRBS3, KHSRP, KIN, KRR1, L3MBTL3, LARP1, LARP1B, LARP4, LARP4B, LARP6, LARP7, LEMD3, LIN28A, LIN28B, LSM1, LSM10, LSM11, LSM2, LSM3, LSM4, LSM5, LSM6, LSM7, LSM8, MARF1, MATR3, MBNL1, MBNL2, MBNL3, MCM3AP, MCTS1, MEX3B, MEX3C, MEX3D, MKRN1, MKRN2, MKRN3, MOV10L1, MSI1, MSI2, MTHFSD, MYEF2, NAA38, NCBP2L, NELFE, NIFK, NIP7, NOL8, NONO, NOP9, NOVA1, NOVA2, NSUN6, NUCLEOLIN, NUFIP1, NUP42, PABPC1, PABPC1L, PABPC1L2A, PABPC1L2B, PABPC3, PABPC4, PABPC5, PABPN1, PABPN1L, PAN3, PARN, PARP10, PARP12, PARP14, PCBP1, PCBP2, PCBP3, PCBP4, PDCD11, PNO1, PNPT1, POLDIP3, POLR2G, PPARGC1A, PPARGC1B, PPIE, PPIL4, PPP1R10, PPRC1, PRPF3, PRR3, PSPC1, PTBP1, PTBP2, PTBP3, PUF60, PUM1, PUM2, PUM3, QKI, RALY, RALYL, RAVER1, RAVER2, RBFOX1, RBFOX2, RBFOX3, RBM10, RBM11, RBM12, RBM12B, RBM14, RBM15, RBM17, RBM18, RBM19, RBM20, RBM22, RBM23, RBM24, RBM25, RBM26, RBM27, RBM28, RBM3, RBM33, RBM34, RBM38, RBM39, RBM4, RBM41, RBM42, RBM43, RBM44, RBM45, RBM46, RBM47, RBM4B, RBM5, RBM6, RBM7, RBMS1, RBMS2, RBMS3, RBMX, RBMX2, RBMXL1, RBMXL2, RBMXL3, RBMY1A1, RBMY1B, RBMY1D, RBMY1E, RBMY1F, RBMY1J, RBPMS, RBPMS2, RC3H1, RC3H2, RCAN2, REXO5, RNF113A, RNF113B, RNPC3, RNPS1, RO60, RPS3, RRP7A, SAFB, SAFB2, SAMD14, SAMD4A, SAMD4B, SART3, SCAF4, SCAF8, SETD1A, SETD1B, SF1, SF3A1, SF3B4, SF3B6, SFMBT2, SFPQ, SFSWAP, SLBP, SLIRP, SLTM, SNRNP35, SNRNP70, SNRPA, SNRPB, SNRPB2, SNRPC, SNRPD1, SNRPD2, SNRPD3, SNRPE, SNRPF, SNRPG, SNRPN, SPEN, SRBD1, SREK1, SRRM1, SRRM2, SRRT, SRSF1, SRSF10, SRSF11, SRSF12, SRSF2, SRSF3, SRSF4, SRSF5, SRSF6, SRSF7, SRSF9, SSB, SUGP1, SUGP2, SUPT6H, SYNCRIP, SYNJ1, SYNJ2, TARDBP, TDRD10, TDRKH, TEP1, THUMPD1, THUMPD2, THUMPD3, TIA1, TIAL1, TIPARP, TLR2, TMEM63A, TNRC6A, TNRC6C, TOE1, TRA2A, TRA2B, TRMT1, TRMT1L, TRMT2A, TRMT44, TRNAU1AP, TTC14, TUT1, U2AF1, U2AF1L4, U2AF2, U2SURP, UHMK1, UNK, UPF1, UPF3B, YBX1, YBX2, YBX3, YTHDC1, YTHDC2, YTHDF1, YTHDF2, YTHDF3, ZC3H10, ZC3H11A, ZC3H12A, ZC3H12B, ZC3H12C, ZC3H12D, ZC3H13, ZC3H14, ZC3H15, ZC3H18, ZC3H3, ZC3H4, ZC3H6, ZC3H7A, ZC3H7B, ZC3H8, ZC3HAV1, ZC3HAV1L, ZCCHC17, ZCRB1, ZFP36, ZFP36L1, ZFP36L2, ZFR, ZFR2, ZGPAT, ZMAT5, ZNF239, ZNF638, ZNF74, ZRANB2, ZRSR2

Column: 41392_2025_2367_MOESM2_ESM.xlsx-Supplementary_Table_5-Supplementary_Table_5_All_genes_positively_associated_with_ACSL4_abs_correlation_coefficient_0_1_p_0_05; 41392_2025_2367_MOESM2_ESM.xlsx-Supplementary_Table_6-Unnamed_2
Genes (1706): A1CF, A2M, AASDHPPT, ABCA1, ABCA10, ABCB1, ABCB10, ABCD1, ABCD3, ABCG1, ABHD3, ABRAXAS2, ACACA, ACAT2, ACBD3, ACLY, ACP1, ACP2, ACP6, ACSL3, ACSS2, ACTR2, ACVR1B, ACVR2B, ADAM10, ADAMTS16, ADAMTS3, ADAT2, ADD3, ADGRD1, ADGRG6, ADGRL2, ADGRV1, ADIPOR2, ADM2, ADNP, ADORA2A, ADSL, ADSS2, ADTRP, AFF3, AFG2B, AFP, AGA, AGGF1, AGPS, AGT, AGTR1, AGTR2, AHCY, AHNAK, AHSG, AIFM2, AJUBA, AK4, AKAP11, AKR1B10, ALCAM, ALDH18A1, ALG12, ALG2, ALG3, ALG8, ALKBH8, ALPK3, AMMECR1, AMN, AMOTL1, ANAPC13, ANGEL1, ANKH, ANKRD12, ANKRD13A, ANKRD28, ANKRD49, ANP32A, ANPEP, ANXA7, AP1M1, AP2A1, AP3M1, AP4E1, APIP, APMAP, APPL1, AQP3, ARAP2, ARCN1, ARF4, ARFGAP3, ARFGEF1, ARFGEF3, ARHGAP19, ARHGAP35, ARHGAP36, ARHGEF12, ARHGEF3, ARHGEF40, ARID3A, ARID5B, ARL14EP, ARL15, ARL5B, ARL8B, ARMC1, ARMH3, ARSF, ARSG, ASAP1, ASB14, ASCC3, ASCL3, ASPH, ASPM, ATAD2, ATE1, ATG2B, ATP11B, ATP13A3, ATP1B2, ATP2A2, ATP2B1, ATP2B2, ATP6V1C1, ATP7B, ATP8A1, ATP9A, ATXN10, AZI2, AZIN1, BACE1, BAHD1, BAIAP2L1, BBIP1, BCAM, BCAR3, BCCIP, BCL2L14, BCL9, BCLAF1, BCOR, BCORL1, BCR, BEND3, BET1L, BEX2, BFSP1, BHLHA15, BID, BIRC2, BLOC1S4, BLTP3A, BLTP3B, BMF, BMPR1A, BOLA2, BOLA2B, BOP1, BORCS7, BPNT1, BRPF3, BRWD3, BTAF1, BTBD16, BTRC, BUB3, BZW1, C10orf88, C10orf95, C12orf76, C15orf40, C1QL3, C1orf115, C1orf185, C2CD4D, C2CD5, C2orf72, C5, C5orf24, C6orf120, C8orf33, C8orf76, CACFD1, CACHD1, CACUL1, CALR, CAMSAP3, CANX, CAPN7, CAPRIN1, CARNMT1, CARNS1, CASD1, CASKIN2, CASP8, CASP8AP2, CBL, CBX6, CCAR1, CCDC122, CCDC125, CCDC149, CCDC186, CCDC50, CCDC6, CCDC69, CCDC85C, CCDC97, CCL20, CCL24, CCNB1, CCNC, CCNJ, CCNP, CCNYL1, CCR6, CCT3, CCT4, CCT6A, CD164, CD276, CD2AP, CD302, CD40LG, CDC14A, CDC23, CDC25A, CDC40, CDC42EP1, CDH2, CDK1, CDK8, CDKN3, CDV3, CEACAM1, CEBPA, CEBPG, CEP57, CERS4, CHCHD7, CHD1L, CHD7, CHKA, CHMP1B, CHMP2B, CHMP4C, CHORDC1, CHRAC1, CHST10, CHST13, CHUK, CKAP2, CKAP4, CKAP5, CLCN5, CLDN1, CLDN16, CLGN, CLNS1A, CLSTN3, CMTM6, CMTM8, CMYA5, CNGA1, CNIH1, CNOT11, CNOT6, CNOT9, CNTLN, COG6, COL2A1, COMMD5, COMMD8, COPB1, COPB2, COPG1, COPS2, COPS5, CORO1B, COX15, COX7A2L, CPA6, CPD, CPE, CPN1, CPNE3, CPQ, CPT1A, CREB1, CREB3L2, CREBZF, CRELD2, CRHR1, CRIPTO, CRIPTO3, CRKL, CROT, CRP, CRTC1, CRTC3, CRX, CSNK2A3, CST5, CTDSP2, CTDSPL2, CUL4B, CUL5, CXXC5, CYB5R3, CYP19A1, CYP2C18, CYP3A7, CYP4F22, CYP51A1, DAGLA, DBF4, DCAF10, DCAF13, DCLRE1A, DCP1A, DCP2, DCTD, DDAH1, DDO, DDX10, DDX21, DDX50, DDX6, DEAF1, DEFB109B, DEFB115, DENND10, DENND11, DENND1B, DENND2B, DENND4A, DENR, DEPDC4, DERL1, DESI1, DET1, DGAT2, DGAT2L6, DHCR24, DHCR7, DHFR, DHFR2, DHRS7, DIAPH2, DICER1, DIMT1, DIP2B, DKC1, DLAT, DLEU7, DLGAP5, DLK1, DLK2, DMAC2, DNAJB11, DNAJC1, DNAJC22, DNAJC3, DNAJC9, DNMT1, DNMT3A, DOCK4, DOP1A, DOP1B, DPAGT1, DPF2, DPH3, DPH6, DPP3, DPY19L4, DPYD, DR1, DRG1, DST, DTD2, DTX1, DTX3L, DUSP9, DVL3, DYDC1, DYDC2, DYM, DYNC1LI1, DYNLT2, EAF1, EBAG9, EBP, ECD, ECE2, ECHDC1, EDEM3, EEA1, EED, EEF1AKMT2, EEF2, EFNA2, EIF1AX, EIF1B, EIF2A, EIF2S3, EIF3A, EIF3D, EIF3E, EIF3H, EIF3J, EIF4A2, EIF4EBP2, EIF4G1, EIF4G2, EIF5, ELAVL4, ELF1, ELMO1, ELOC, ELOVL2, ELOVL6, ELP1, ELP4, EMC2, EMID1, EML4, ENPP2, ENPP3, ENY2, EP300, EPAS1, EPC2, EPHB4, EPPK1, EPRS1, ERBIN, ERICH5, ERLIN1, ERP44, ESCO1, ESF1, ETNK1, ETV4, ETV5, EVI5, EVI5L, EXOC2, EXOC3L4, EXOC6, EXOSC7, EXT1, F2, FABP1, FADS1, FADS2, FAIM, FAM110B, FAM114A1, FAM168A, FAM199X, FAM216A, FAM222A, FAM76B, FAM91A1, FAM9A, FARP1, FASN, FBN3, FBXL4, FBXL7, FBXO10, FBXO22, FBXO45, FBXO5, FBXW2, FBXW8, FCF1, FCRLA, FCRLB, FDPS, FER1L6, FGF16, FGF22, FGFR2, FGFR3, FGFR4, FGL1, FHIT, FIGN, FIGNL2, FIP1L1, FLRT1, FLVCR1, FMO1, FMR1, FNDC3A, FNDC3B, FOXA1, FOXA3, FOXD2, FOXN2, FOXN3, FOXO3, FOXP4, FOXR1, FRA10AC1, FRAT1, FRAT2, FRG2B, FRMPD2, FRY, FUBP3, FURIN, FUT5, FUT6, FYCO1, FZD5, FZD6, G2E3, GABRA2, GABRE, GARIN5A, GARIN6, GAS2, GAS2L3, GATA1, GBF1, GCSH, GFM1, GFPT1, GGT1, GHSR, GID8, GJA10, GLCE, GLDN, GLP1R, GLRX3, GLS, GLT1D1, GLUD1, GMFB, GMPS, GNAT1, GNAZ, GNL3, GNPNAT1, GOLGA4, GOLGA5, GOLGA8F, GOLM1, GOLPH3, GOLT1A, GOLT1B, GOPC, GORAB, GORASP2, GOT1, GPAA1, GPALPP1, GPAM, GPC3, GPC5, GPC6, GPD1L, GPER1, GPHRB, GPR119, GPR137C, GPR143, GPR25, GPX7, GRHL1, GRIK4, GSKIP, GSTO2, GTF2H1, GTF2H2, GTF2H2C, GTF2H2C_2, GTSE1, GUCY2F, GUF1, GXYLT1, GYG1, GYG2, GYPA, H1-0, HABP2, HACD2, HACD3, HAL, HDAC11, HDAC2, HEATR3, HEATR5A, HECTD2, HELLS, HERC4, HGH1, HHEX, HIC2, HIF1AN, HLTF, HM13, HMGCR, HMGCS1, HMGXB4, HNF4G, HNRNPA0, HNRNPA3, HNRNPU, HOMER1, HOOK1, HOXD1, HOXD3, HOXD4, HPGD, HS2ST1, HSD17B12, HSD17B2, HSF1, HSP90AA1, HSP90B1, HSPA5, HSPA8, HSPD1, HTR4, HTT, HYOU1, IBA57, IBTK, IDE, IDI1, IFNAR1, IFNAR2, IGDCC4, IGF2, IGF2BP1, IGF2BP2, IGF2BP3, IGF2R, IGSF1, IL1RAP, IL22RA1, IL36R, IL7, IMPDH2, IMPG2, INHBB, INHBE, INPP5A, INS-IGF2, INTS4, INTS6, INTS7, INTS8, IP6K1, IPMK, IPO7, IQSEC1, IRAK2, IREB2, ISOC1, ISX, ISY1-RAB43, ITGB5, ITIH2, JADE3, KAT6B, KBTBD4, KBTBD6, KBTBD7, KCNE5, KCNH4, KCNJ6, KCNT2, KCTD17, KCTD21, KCTD6, KDM2A, KDM6A, KDM7A, KHSRP, KIAA0586, KIAA1614, KIAA1671, KIAA1958, KIF13A, KIF14, KIF20B, KIF6, KLB, KLF10, KLF3, KLHDC8A, KLHDC8B, KLHL23, KLHL3, KLHL38, KLHL5, KLLN, KMT5B, KNDC1, KPNA4, KRT23, KRT85, KRTAP19-3, KRTAP19-4, KRTAP20-2, KRTAP20-4, KRTAP3-2, KRTAP5-4, KRTAP5-6, KTN1, KYNU, LACTB2, LAPTM4B, LARP1, LASP1, LBP, LBR, LCOR, LDLRAD4, LEO1, LGALSL, LGR4, LGR6, LIN7A, LIN9, LIPT2, LMBRD1, LMTK2, LNX1, LONRF2, LOXL4, LPCAT3, LPGAT1, LPP, LRCH3, LRG1, LRP3, LRP5, LRPPRC, LRRC1, LRRC2, LRRC28, LRRC31, LRRC40, LRRC61, LRRC74A, LRRC8E, LRRIQ4, LSM11, LSM14A, LSR, LSS, LY75-CD302, LYAR, LYPLA1, LYRM2, LYSMD4, MAB21L4, MACROH2A2, MAF1, MAGED1, MAGED2, MAGT1, MAL2, MAMLD1, MAN1A1, MAN2A2, MANEA, MANF, MAP10, MAP3K11, MAP3K7, MAP4K4, MAPK1, MAPK6, MAPK8, MAPKAPK5, MARCKS, MARK4, MARS2, MBD3L5, MBL2, MBNL3, MBTPS2, MCCD1, MCM4, MCM9, MCMBP, MCMDC2, ME1, MED23, MED30, MEF2A, MEGF9, MEMO1, MEN1, MEOX2, MEP1A, MEST, METAP2, METTL24, METTL6, MEX3A, MGA, MGAM, MGAT4A, MGLL, MIB1, MICU2, MID1IP1, MIEF1, MINPP1, MIXL1, MKI67, MKKS, MKRN2, MLH1, MLLT10, MMD, MOAP1, MORF4L1, MORF4L2, MOSPD1, MPC2, MPP7, MPPED1, MPV17L, MRE11, MROH1, MRPL13, MRPL15, MRPS14, MRPS28, MRPS35, MSI1, MTA3, MTBP, MTCH2, MTDH, MTFR1, MTHFD1L, MTM1, MTMR7, MTRR, MVB12B, MVD, MXD4, MYCN, MYDGF, MYO7B, MYOM1, MYSM1, N4BP2, NAA30, NAA50, NAALADL1, NAB1, NANP, NARS2, NAT8, NAV2, NAV3, NBN, NCALD, NCBP2, NCOA1, NCOA2, NCOA4, NCR2, NDST1, NDUFAF6, NECTIN2, NEK10, NEK4, NEK6, NEMP2, NEURL1, NEURL2, NFATC2, NFU1, NGEF, NHLRC2, NHSL1, NID1, NIFK, NIPAL1, NIPAL2, NIPSNAP1, NKAIN3, NLE1, NLRX1, NMD3, NME6, NOA1, NONO, NOP14, NOTO, NPB, NPM1, NPTN, NPTX2, NPW, NR1H4, NR2E1, NR5A2, NRAS, NREP, NRTN, NRXN3, NSL1, NSMAF, NSMCE2, NSUN7, NT5DC3, NT5E, NTAQ1, NUAK1, NUCKS1, NUCLEOLIN, NUDCD1, NUDT15, NUFIP1, NUP210, NUP35, NUP50, NUP58, NUS1, NUSAP1, NXT2, NYNRIN, OBI1, OCIAD1, OCRL, OGG1, OLA1, OMP, OPTC, OR10G2, OR10H5, OR12D3, OR1J1, OR1J2, OR1N2, OR51A7, OR52W1, OR56B4, OR5V1, ORMDL3, OSBP, OSBP2, OSBPL6, OSBPL9, OSGIN2, OSTC, OTOP1, OTUD6B, OTUD7B, OVGP1, OXCT2, P2RX4, P2RY4, PABPC1, PABPC3, PABPC4, PABPC5, PACSIN1, PAFAH1B2, PAG1, PAICS, PAIP2B, PAK1, PAK2, PALM, PANK3, PAPOLA, PAQR9, PARP1, PARP14, PARP9, PATZ1, PAX6, PBRM1, PCBP4, PCDH15, PCF11, PCGF5, PCGF6, PCNX3, PCOLCE2, PCSK9, PDC, PDCD2, PDCD2L, PDCD4, PDCD6IP, PDE12, PDE3B, PDE9A, PDGFRB, PDHB, PDIA3, PDIA4, PDIA5, PDS5A, PDS5B, PDSS2, PDX1, PDZD8, PEG10, PELI1, PEX2, PEX26, PEX3, PEX7, PGAM5, PGCKA1, PGLYRP2, PGM3, PGPEP1, PHF20L1, PHF5A, PHGDH, PHIP, PHLPP2, PHOSPHO2, PHOSPHO2-KLHL23, PI4KA, PIK3AP1, PIK3C2A, PIK3C2G, PIK3R2, PIP4P2, PITPNB, PKHD1L1, PKIB, PLA2G12B, PLAG1, PLAGL2, PLCB1, PLEKHA1, PLEKHA7, PLEKHF2, PLOD2, PLS3, PLXNA3, PLXNB1, PM20D2, PNMA3, PNMA6A, PNPLA3, POFUT1, POLE3, POLR2B, POLR2K, POLR3B, POM121, POM121C, PON2, POU3F2, POU3F4, PPA1, PPARG, PPAT, PPIL1, PPM1A, PPP1CC, PPP1R13B, PPP1R1C, PPP1R3C, PPP2R2B, PPP2R5A, PPP2R5E, PPP3CB, PPP3R1, PPP4R2, PPP4R3B, PPP6R3, PRDM10, PRDX3, PRICKLE2, PRKAA1, PRKAA2, PRKAB2, PRKACA, PRKAR2A, PRKDC, PRLR, PRM2, PRMT3, PROSER2, PRR18, PRRC1, PRRG4, PRUNE2, PSAT1, PSMD10, PSMD6, PSPC1, PSPH, PSTK, PTDSS1, PTEN, PTGDR2, PTK2, PTP4A3, PTPN23, PTPN3, PTPRK, PUDP, PUF60, PUM2, PURA, PXK, QKI, QSER1, R3HDM1, RAB14, RAB15, RAB1A, RAB27A, RAB29, RAB2A, RAB3B, RAB3D, RAB3GAP2, RAB43, RAB6A, RAD18, RAD21, RAF1, RAI14, RALGAPA2, RALGPS2, RAMAC, RANGAP1, RAP2A, RAP2C, RAPH1, RB1CC1, RBFOX2, RBM12, RBM12B, RBM14-RBM4, RBM15B, RBM26, RBM3, RBM4, RBM41, RBM45, RBM7, RBSN, RCAN3, RDH10, RDH11, RDH12, RDX, RECK, REST, REXO4, RFC1, RFC3, RFFL, RFT1, RGS13, RHNO1, RHO, RMDN1, RNF139, RNF183, RNF214, RNF26, RNFT1, ROBO1, RPL15, RPL29, RPL3, RPL30, RPL32, RPL4, RPL5, RPL6, RPL7, RPL7A, RPL7L1, RPL8, RPL9, RPLP0, RPRD1A, RPRD2, RPS24, RPS3, RPS6KA3, RPS6KB2, RPS7, RPSA, RPSA2, RPUSD4, RRAS2, RRBP1, RRP15, RRS1, RSF1, RSRC1, RTL10, RTN3, RUFY2, RXYLT1, RYR3, S1PR2, SALL2, SALL4, SAR1A, SAYSD1, SBK2, SBK3, SCAMP2, SCAMP5, SCAND3, SCAP, SCARA3, SCCPDH, SCD, SCFD1, SCFD2, SCML2, SCRIB, SDC2, SDHAF4, SEBOX, SEC11A, SEC14L4, SEC23IP, SEC24A, SEC24C, SEC63, SEH1L, SEL1L, SEL1L2, SEMA4C, SENP6, SENP7, SERAC1, SERBP1, SERINC5, SERPINA1, SERPINA3, SERPINA5, SERPINA7, SERPIND1, SET, SEZ6, SFT2D3, SFXN4, SGCE, SGMS1, SGO2, SGPP1, SGSM1, SH3TC1, SHANK2, SHE, SHH, SHLD2, SHOC2, SHROOM2, SIPA1L2, SIX1, SIX4, SKA3, SLAIN2, SLBP, SLC12A5, SLC12A8, SLC13A2, SLC15A1, SLC16A6, SLC17A5, SLC18A2, SLC1A4, SLC1A7, SLC22A10, SLC22A16, SLC22A23, SLC22A9, SLC25A20, SLC25A32, SLC25A45, SLC25A48, SLC27A3, SLC29A4, SLC2A10, SLC2A13, SLC30A5, SLC30A6, SLC30A9, SLC33A1, SLC35B3, SLC35C1, SLC35D2, SLC35G1, SLC38A3, SLC39A10, SLC41A3, SLC43A1, SLC44A1, SLC45A3, SLC45A4, SLC4A10, SLC5A9, SLC60A2, SLC67A2, SLC7A10, SLC9D1, SLCO4C1, SLF2, SLMAP, SMAD5, SMARCA1, SMARCB1, SMARCC1, SMC3, SMCO4, SMG5, SMIM20, SMOX, SNAP29, SNCAIP, SNRPN, SNTB1, SNURF, SNX14, SNX16, SNX3, SNX30, SNX4, SOBP, SORCS2, SOWAHA, SOX13, SOX5, SP3, SPAST, SPATA45, SPATS2L, SPCS2, SPINK1, SPINK9, SPINT4, SPO11, SPON2, SPOPL, SPRED2, SPRY2, SPRYD3, SQLE, SREBF1, SREBF2, SREK1IP1, SRP72, SRP9, SRPK1, SRPRB, SSB, SSR1, SSR3, SSTR2, SSTR5, SSUH2, ST13, ST6GAL1, STAG1, STARD4, STAU1, STAU2, STEAP1, STEAP2, STIM1, STIMATE, STIP1, STK3, STRA8, STRADB, STRBP, STT3A, STT3B, STXBP5, STYX, SUFU, SURF4, SYDE2, SYN1, SYN3, SYNCRIP, SYNE4, SYT12, SYVN1, TAB3, TAF1A, TAF1B, TAF1D, TAF2, TAF4, TAF5, TAFA5, TAS2R10, TAS2R14, TASOR, TATDN1, TBC1D12, TBC1D5, TBC1D8B, TBCEL, TBL1X, TBL1XR1, TCAF1, TCEA1, TCEAL8, TCERG1L, TCF20, TCF7L1, TCP1, TDRKH, TECTA, TENT2, TERF1, TESMIN, TET1, TEX261, TFAM, TFB2M, TFE3, TGFB1, TGFBR2, TGIF2, TGOLN2, TGS1, THAP12, THEM5, THOC2, THOC7, THPO, THRB, THSD7A, TIAL1, TINAG, TIPE1, TIPE3, TIRAP, TKT, TLK1, TM4SF5, TM9SF3, TMED10, TMED2, TMED5, TMED7, TMED9, TMEM106B, TMEM123, TMEM135, TMEM150A, TMEM170B, TMEM181, TMEM263, TMEM266, TMEM278, TMEM33, TMEM38A, TMEM38B, TMEM41B, TMEM45A, TMEM45B, TMEM65, TMEM68, TMEM70, TMEM74, TMEM97, TMX4, TNFSF4, TNKS2, TNPO1, TOLLIP, TOM1, TOMM20, TOMM70, TOP1MT, TOP2B, TOR3A, TP53INP1, TPD52, TPST1, TPST2, TPT1, TRAM1, TRAPPC4, TRHDE, TRIB3, TRIM31, TRIM55, TRIM6, TRIM71, TRIM8, TRIQK, TRMT11, TRNP1, TRNT1, TRPC7, TRUB1, TSHZ2, TSPAN12, TSPAN6, TSPAN7, TSPAN9, TSSK6, TTC17, TTC28, TTC3, TTK, TTLL11, TTLL2, TTLL4, TUBA8, TUBB2A, TULP4, TXLNG, TXNIP, TYSND1, TYW5, U2SURP, UAP1, UBA2, UBD, UBE2D1, UBE2E1, UBE2J1, UBE2K, UBE2Q2, UBE2V2, UBE2W, UBE3A, UBL3, UBP1, UBR5, UBXN2B, UBXN4, UCHL3, UCHL5, UCK2, UFL1, UGDH, UGT2A3, UGT2B11, UNC93A, UPK3A, UROS, USF3, USO1, USP13, USP18, USP24, USP37, USP51, USP6NL, UTP23, UTRN, UVRAG, UXS1, VAMP7, VAV2, VCAM1, VCPIP1, VHL, VIL1, VIRMA, VNN1, VNN2, VPS13A, VPS13B, VPS26B, VPS54, VRK1, VSIG10L, VSNL1, VSX1, VTA1, VTN, WAPL, WASF1, WASHC5, WDR26, WDR48, WDR72, WDR89, WEE1, WHAMM, WNK1, WNK4, WRNIP1, WSCD1, WWP1, XBP1, XG, XIAP, XK, XPA, XPO4, XPO5, XYLB, YES1, YIF1A, YIPF2, YIPF6, YTHDF3, YWHAZ, YY1, ZBED4, ZBED6, ZBTB33, ZBTB41, ZC3H11A, ZC3H12B, ZC3H7B, ZC3HAV1L, ZCCHC14, ZCCHC24, ZCCHC3, ZCCHC4, ZCCHC9, ZDHHC14, ZDHHC16, ZDHHC20, ZDHHC24, ZDHHC6, ZDHHC9, ZFAND1, ZFAND3, ZFAND4, ZFAND6, ZFAT, ZFP14, ZFP41, ZFP64, ZFP92, ZFR, ZFTA, ZFX, ZFYVE16, ZHX1, ZHX2, ZIC2, ZIC4, ZIC5, ZKSCAN3, ZMYM3, ZNF124, ZNF143, ZNF148, ZNF219, ZNF221, ZNF251, ZNF253, ZNF254, ZNF275, ZNF280C, ZNF292, ZNF318, ZNF414, ZNF429, ZNF444, ZNF445, ZNF518A, ZNF555, ZNF572, ZNF605, ZNF608, ZNF609, ZNF620, ZNF623, ZNF624, ZNF660, ZNF681, ZNF696, ZNF697, ZNF706, ZNF708, ZNF710, ZNF726, ZNF761, ZNF780A, ZNF782, ZNF787, ZNF790, ZNF792, ZNF813, ZNF91, ZNF92, ZSCAN2, ZSWIM5, ZUP1, ZW10, ZXDB

Column: 41392_2025_2367_MOESM2_ESM.xlsx-Supplementary_Table_9-Supplementary_Table_9_Genesets_for_calculation_of_the_infiltration_score_of_immune_cells_by_ssGSEA
Genes (24): ADAM28, AKNA, ARHGAP25, BACH2, BLK, CCL21, CD180, CD19, CD27, CD38, CD79B, CLEC17A, CLEC9A, CLECL1, CR2, FCRL2, GNG7, HLA-DOB, MICAL3, MS4A1, PNOC, SPIB, TCL1A, TNFRSF17

Column: 41392_2025_2367_MOESM2_ESM.xlsx-Supplementary_Table_9-Unnamed_1
Genes (25): AIM2, BIRC3, BRIP1, CCL20, CCL4, CCL5, CCNB1, CCR7, DUSP2, ESCO2, ETS1, EXO1, EXOC6, IARS1, ITK, KIF11, KNTC1, NUF2, PRC1, PSAT1, RGS1, RTKN2, SAMSN1, SELL, TRAT1

Column: 41392_2025_2367_MOESM2_ESM.xlsx-Supplementary_Table_9-Unnamed_2
Genes (26): ADRM1, AHSA1, C1GALT1C1, CCT6B, CD37, CD3D, CD3E, CD3G, CD69, CD8A, CETN3, CSE1L, GEMIN6, GNLY, GPT2, GZMA, GZMH, GZMK, IL2RB, LCK, MPZL1, NKG7, PIK3IP1, PTRH2, TIMM13, ZAP70

Column: 41392_2025_2367_MOESM2_ESM.xlsx-Supplementary_Table_9-Unnamed_3
Genes (35): ABCD1, ACTR3, ATP5F1B, ATP5MG, ATP6V1A, BCL2L1, C1QB, C1QC, CAPG, CCL3L3, CCNA1, CD207, CD302, CEACAM8, CLEC4C, HLA-DQA2, NOS2, RAB1A, RHOA, SIGLEC5, SLA, SLAMF9, SLC25A37, SNURF, SPCS3, SRA1, TNFAIP2, TNFRSF6B, TNFSF14, TREM1, TREML1, TREML4, UBD, VNN2, XPO6

Column: 41392_2025_2367_MOESM2_ESM.xlsx-Supplementary_Table_9-Unnamed_4
Genes (37): ABAT, BCL11B, C5orf15, CDH3, CDHR1, CLIC2, COX7A2L, CREB3L4, CSF1, CSNK2A2, CSTA, CSTB, CTPS1, CTSD, CYP27B1, DCAF12, DYNLL1, EIF3M, ELMOD3, ENTPD5, FST, GATA2, GMPR, GPR137B, HDC, HDGFL2, HEY1, HOXA1, HS2ST1, HS3ST1, KRT86, METTL21A, MLST8, MYL6B, NAA16, SMCO4, TOGARAM2

Column: 41392_2025_2367_MOESM2_ESM.xlsx-Supplementary_Table_9-Unnamed_5
Genes (16): AKR7A3, CYP27A1, DDX55, DYRK2, GPRC5C, GRIN1, HLA-E, IL21R, KIR2DS1, KIR2DS2, KIR2DS5, NOTCH3, PORCN, PSMC4, RPL37A, UPP1

Column: 41392_2025_2367_MOESM2_ESM.xlsx-Supplementary_Table_9-Unnamed_6
Genes (27): ABHD3, AHNAK, AQP3, BMI1, BZW2, CD63, COL4A1, CYLD, ELMO2, FYN, GLIPR1, GSS, IFITM2, ITGB1, ITGB2, KLF5, LSP1, NDUFB9, PGGHG, PKM, SFXN3, SIRPG, SMAD4, STX4, TRADD, VIM, XRCC6

Column: 41392_2025_2367_MOESM2_ESM.xlsx-Supplementary_Table_9-Unnamed_7
Genes (21): ACTN4, ADAM12, ADCY9, F13A1, FCER1G, FCGR3B, FGF7, FKBP4, GLUD1, GM2A, GUSB, IL1RN, NOL11, NTRK1, RARA, RNF128, SIGLEC1, TNFRSF11A, TOX4, UBA52, ULBP1

Column: 41392_2025_2367_MOESM2_ESM.xlsx-Supplementary_Table_9-Unnamed_8
Genes (27): ATM, CASP3, CASQ1, CAVIN2, CD300E, DARS1, DOCK9, EXOSC9, EZH2, GDE1, IL34, NCOA4, NEFL, PDGFRL, PTGS1, REPS1, SCG2, SIGLEC14, SIGLEC6, TAL1, TFEC, TIPIN, TPK1, UQCRB, USP9Y, WIPF1, ZCRB1

Column: 41392_2025_2367_MOESM2_ESM.xlsx-Supplementary_Table_9-Unnamed_9
Genes (25): ACAP1, APOL3, ARHGAP10, ATP10D, C3AR1, CCR5, CD160, CD55, CFLAR, CMKLR1, DAPP1, FCRL6, FLT3LG, GZMM, HAPLN3, HLA-DMB, HLA-DPA1, HLA-DPB1, IFI16, LIME1, LTK, NFKBIA, SETD7, SIK1, TRIB2

Column: 41392_2025_2367_MOESM2_ESM.xlsx-Supplementary_Table_9-Unnamed_10
Genes (16): ADGRE3, DACH1, DAPK2, DEPDC5, FOSB, GIPR, GPR183, GPR65, IL5RA, IRAG2, NR4A3, P2RY14, PDE6C, PKD2L2, RRP12, ST3GAL6

Column: 41392_2025_2367_MOESM2_ESM.xlsx-Supplementary_Table_9-Unnamed_11
Genes (30): ACP5, AQP9, BTN3A2, C1orf54, CARD8, CCL13, CCL18, CD209, CD33, CD36, CDK5, DBNL, FABP1, FABP5, FADD, IL10RB, KLHL7, KLRF1, KRT80, LAMC1, LCORL, LGALS1, LMNB1, MAPK7, MFAP3L, MINPP1, MPL, RPS24, RPS7, RPS9

Column: 41392_2025_2367_MOESM2_ESM.xlsx-Supplementary_Table_9-Unnamed_12
Genes (18): CD22, CYBB, FCRL1, FCRL3, FCRL5, FCRLA, HDAC9, HLA-DQA1, HVCN1, NCF1, NIBAN3, P2RY10, RUBCN, SP100, STAP1, TAGAP, TXNIP, ZCCHC2

Column: 41392_2025_2367_MOESM2_ESM.xlsx-Supplementary_Table_9-Unnamed_13
Genes (23): ACADM, AHCYL1, ALDH1A2, ALDH3A2, ALDH9A1, ALOX15, AMPD2, AMT, ARL1, ATIC, ATP5F1A, C1orf162, CAPZA1, CLTB, CSF3R, INPP5F, LILRA5, PLAU, RAB38, RDX, RRAGD, SLC18A2, TACSTD2

Column: 41392_2025_2367_MOESM2_ESM.xlsx-Supplementary_Table_9-Unnamed_14
Genes (33): AIF1, BASP1, C5AR2, CCL1, CCL14, CCL23, CCL26, CD300LB, CD4, CNR1, CNR2, CRYBB1, EIF1, EIF4A1, FES, FPR1, FPR2, FRAT2, FRMD4A, FZD2, GASK1B, GPR27, HK3, HNMT, HRH1, IGSF6, MS4A2, NME8, NPL, RNASE2, SLC15A3, VNN1, WNT5B

Column: 41392_2025_2367_MOESM2_ESM.xlsx-Supplementary_Table_9-Unnamed_15
Genes (17): ADAMTS3, ARHGAP15, CMA1, CPA3, CPM, CTSG, EGR3, FCN1, FTL, HSPA6, ITGA9, PILRA, PTGS2, RNASE3, S100A4, SIGLEC8, SLC6A4

Column: 41392_2025_2367_MOESM2_ESM.xlsx-Supplementary_Table_9-Unnamed_16
Genes (20): CCR2, CD14, CD2, CD86, CXCR4, FCGR2A, FCGR2B, FCGR3A, FERMT3, GPSM3, IL18BP, IL4R, ITGAL, ITGAM, PARVG, PSAP, PTGER2, PTGES2, S100A8, S100A9

Column: 41392_2025_2367_MOESM2_ESM.xlsx-Supplementary_Table_9-Unnamed_17
Genes (14): AICDA, CCNA2, CDKN3, CLCN5, ENPP1, FCER1A, FCRL4, MYC, RUNX2, SORL1, SOX5, STAT5A, STAT5B, TLR9

Column: 41392_2025_2367_MOESM2_ESM.xlsx-Supplementary_Table_9-Unnamed_18
Genes (20): ACTG1, ANXA5, ASGR1, ASGR2, ATP6V1B2, CD1D, CFL1, CFP, CTBS, DAZAP2, HIVEP2, IKZF1, MARCKSL1, MBP, MMP15, PNPLA6, PQBP1, TEX264, TMBIM6, UPK3A

Column: 41392_2025_2367_MOESM2_ESM.xlsx-Supplementary_Table_9-Unnamed_19
Genes (33): AKT3, AXL, BCL2, BST2, CDC5L, CDH2, CRTAM, CSF2RA, CTSZ, CXCL1, CYRIA, CYTH1, DAXX, DGKH, DLL4, DPYD, ERBB3, F11R, FASLG, FCGR1A, FGF18, FN1, FSTL1, FUCA1, FUT5, FZR1, GBP3, GLS2, GRB2, IGFBP5, KANK2, LDB3, LST1

Column: 41392_2025_2367_MOESM2_ESM.xlsx-Supplementary_Table_9-Unnamed_20
Genes (44): ADGRE1, BTN2A2, CCDC88A, CD101, CD109, CLEC1A, CNPY3, CNPY4, CREB1, CRTC2, CRTC3, CSF2, FOSL1, FUT4, HSPA4, HSPB6, ICAM2, IL32, ISM2, ITIH2, KDM4C, KIR2DL1, KIR2DL3, KIR2DS4, KIR3DL1, KIR3DL2, KIRREL3, KLRC1, KLRG1, LAMP2, LILRB5, MICB, NCR1, NFATC2IP, PDPN, SDCBP, SLC7A7, SPP1, THBD, TREM2, TSLP, UBASH3A, VCAM1, YBX2

Column: 41392_2025_2367_MOESM2_ESM.xlsx-Supplementary_Table_9-Unnamed_21
Genes (17): APOBEC3A, BTNL8, CASP5, CDA, CHST15, CREB5, CXCR1, CXCR2, FFAR2, HAL, INKA2, MAK, MGAM, MMP25, S100A12, STEAP4, TNFRSF10C

Column: 41392_2025_2367_MOESM2_ESM.xlsx-Supplementary_Table_9-Unnamed_22
Genes (32): ABTB1, CBX6, CD300LF, DAB2, DDX17, EMP3, ENG, FCAR, GABARAP, GPX1, HIGD1A, IDH3A, IGF1, IL3RA, ITGA2B, KLHL21, KRT23, MAGED1, MSRB1, NUCB2, OFD1, OGT, PDIA4, PHRF1, PROK2, RALB, RETNLB, RNF141, SEC14L1, SERTAD2, SIRPA, TMED2

Column: 41392_2025_2367_MOESM2_ESM.xlsx-Supplementary_Table_9-Unnamed_23
Genes (20): CCL3L1, CD72, CLEC5A, FOXP3, ITGA4, L1CAM, LIPA, LRP1, LRRC42, MARCO, MMP12, MNDA, MRC1, MS4A6A, PELO, PLEK, PRSS23, PTGIR, ST8SIA4, STAB1

Column: 41392_2025_2367_MOESM2_ESM.xlsx-Supplementary_Table_9-Unnamed_24
Genes (36): ADA2, B3GAT1, BCL6, CD200, CD83, CD84, CDK5R1, CEBPA, CHST12, CLEC10A, CLEC4A, CLIC3, CSF1R, CTSS, DPP4, FGF2, GPR18, IVNS1ABP, KIR2DL2, LGMN, LRRC32, MC5R, MICA, NCAM1, NCR2, NRP1, PDCD1, PDCD1LG2, PDCD6, PRDX1, RAE1, RAET1E, SIGLEC7, SIGLEC9, SYNM, TYRO3

Column: 41392_2025_2367_MOESM2_ESM.xlsx-Supplementary_Table_9-Unnamed_25
Genes (76): ADAM8, AHCYL2, ALCAM, B3GALNT1, BBS12, BST1, CALD1, CD151, CD47, CD48, CD52, CD53, CD59, CD6, CD68, CD7, CD70, CD96, CFHR3, CHRM3, CLEC7A, COL23A1, COL4A4, COL5A3, DAB1, DLEU7, DOC2B, DUSP14, EMP1, ENC1, F12, FBXO30, FCGR2C, FURIN, GAB3, GATM, GFPT2, GPR25, GREM2, HAVCR1, HSD11B1, HTR2B, HUNK, ICAM3, IGF2, IL12A, IRF1, ITGB4, LTC4S, MAN1B1, MDH1, METRNL, MMD, MOCOS, P2RX5, RCSD1, RETREG1, RGS16, RYR1, SAV1, SELE, SELP, SH3KBP1, SIGLEC10, SIT1, SKAP1, SLC35B3, STAC, TBX21, THUMPD2, TIGIT, TLR8, TNFRSF1A, TRAF1, TRAF3IP2, ZEB2

Column: 41392_2025_2367_MOESM2_ESM.xlsx-Supplementary_Table_9-Unnamed_26
Genes (27): ABCA1, ABCB1, ADAMTS12, ANK1, ANKRD22, B3GALT2, C2CD4A, C2CD4B, CA2, CAMTA1, CCR9, CD40, CEACAM3, DRC2, IFT80, IL17A, IL17C, IL17F, IL17RA, IL17RC, IL17RE, IL23A, ILDR1, LONRF3, PTGDR2, SH2D6, TNIP2

Column: 41392_2025_2367_MOESM2_ESM.xlsx-Supplementary_Table_9-Unnamed_27
Genes (29): ASB2, BIRC5, CDC25C, CDC7, CENPF, CSRP2, CXCR6, DAPK1, DHFR, DLC1, DNAJC12, DUSP6, EVI5, GATA3, GNAI1, GSTA4, HELLS, IL26, LAIR2, LAMP3, NRP2, OSBPL1A, PDE4B, PHLDA1, PLA2G4A, RAB27B, RBMS3, RNF125, TMPRSS3
